Gene lists read by software from the paper's tables and supplementary files (Rummagene). Names were converted to human gene symbols, whatever the organism studied; row order is not kept.

Genes (697): ACOT8, NOSTRIN, CYP26A1, DNTT, GABRA5, SDCCAG8, ERG, RPS6KA4, PLK1, EZH2, CAPS, RSPH10B2, GDF2, EPHA3, UNG, PCCB, CACNG3, SLC6A3, TCP11L2, AGL, LRRC28, IFI27L2, TRMT1L, VPS29, RCAN1, KCNAB3, ADGRG7, TRAPPC2L, FYRD1, COPS2, ANXA2, TBC1D20, GRK4, TSSK6, TUBGCP3, PON3, ITGB1, CDK2, APTX, NNT, UBE2D3, KEAP1, CRHR1, BBS9, LY86, PRMT9, RAC1, UNKL, AIFM2, TAS2R60, AKT1S1, C3orf18, SUMF2, TNFSF13, NR2E3, EMC9, MED24, MEMO1, NCALD, ZKSCAN8, TBPL1, HBM, RPS2, LIPT1, PAK6, PRKAG2, EIF1AX, RALGPS2, PODNL1, MPP2, COPS5, DCANP1, RBM14, DRC8, CSRP2, PSME2, FBXO24, ZNF346, PIMREG, BUD31, NEIL2, ZNF254, RNF170, DNAJB8, METTL9, H2BC5, DDX20, PHF11, VCF1, GCSAM, FMC1, RDH11, RPL12, PEX16, MEOX1, MRPL10, ICAM4, YPEL1, ALDH3A2, SHMT2, TFPI2, TBCCD1, DPPA4, TRAP1, ILK, MRRF, CYBRD1, UBASH3B, SYT1, RNF130, SLC36A4, GNL1, RPS16, SRPK2, MRPL16, AURKB, SRPRA, FRMD3, MISO1, RAPGEF3, RPS10, PPHLN1, MECR, CDK7, CCNG1, OLFM1, EDIL3, AKT3, WNT4, ERC1, GAPDH, ARK2N, F8, GCLC, UVSSA, FAM20B, PNKP, SNAPIN, DUSP26, DNAJB14, FBXO36, SCO2, ZC2HC1C, NABP1, SLC35B3, SLC2A6, KIF20A, DUSP11, PWWP2B, EHF, IARS1, TBCK, AMMECR1, WARS2, ASGR1, RPUSD2, RASL10B, FITM1, CCDC70, EVA1A, HMGB4, EPB41L5, CLN6, SRSF8, SLC52A1, CLIP4, RSL24D1, PLK3, ARPC1B, EIF2B2, CXCR4, LYRM1, CHEK2, DHDDS, ALDH4A1, SAA1, PAEP, FAM120B, SLC27A2, ZDHHC12, ATP5MF, SRMS, CASK, TMEM14C, CNP, FAM156A, FNDC11, PRKX, TIPE1, PPARD, CLEC1A, SLC37A3, ELP3, MS4A4A, RPAIN, SIRT7, RIPK2, AURKC, PTCD2, STK40, IMP3, MRPL55, CYB561D2, HBG2, ARHGEF5, DENND6B, RECQL, RNF185, CDK18, TBCD, ETNPPL, RPUSD4, NDUFB7, CDK10, BMPR1B, UBASH3A, TARS1, CRIP2, DNAJC4, HOXA1, EDC3, C17orf58, MTIF3, GATA3, COMT, CSRP1, ABCA6, SND1, KYAT1, GAGE1, HMGCR, BCKDK, RAP1GDS1, DYNC2LI1, DGKE, SRRT, SULF1, GPATCH2, CYP2R1, MOB3A, XIAP, MYOT, SLC10A1, PFN2, TAP1, IL4, GADD45G, STOML2, MTG1, IWS1, GNA15, NANS, PSENEN, RHOH, HOXC4, WDR45B, HMCES, ZSCAN5A, TMEM254, CYB5B, NTRK1, IL20, TRABD, EYA2, NXPH2, IL1RN, MRPL1, MAD2L1BP, SPEM1, GLUL, RANBP6, MAPKAPK3, COX6B2, M6PR, LARP4, APEX2, GRIA2, RNGTT, ZAP70, ZMAT5, NR2C1, RASGRP2, TPRA1, THRA, GNLY, KLRC4, PLA2G4D, CPNE1, DYRK2, TRH, ICA1L, PANK4, RASGEF1B, BLOC1S1, TCAF1, RBM15, TP53TG5, FGF12, BTRC, NEK6, CSTF2, MED27, CENATAC, KMO, TBC1D10C, UBXN10, SLC25A11, SPAG6, RBX1, FGF2, NLRP3, NDUFS4, NUDT16L1, THOP1, CCNE2, IFITM3, MRPL21, ZFP2, SPRY2, TADA2A, STK16, CD247, WNT2B, ROCK2, CDC42BPB, COLEC12, CSRNP3, LNX1, C1orf146, RPS17, CLEC3B, BPHL, GJB6, GATA2, METTL13, MTCH1, FBXO22, DUSP21, KCTD18, ROGDI, PTK2, SANBR, SEC31A, TAF1B, WDR25, ING1, FMR1, SETD4, LDLRAD4, EPB41L4A, RNF112, SNAI1, SPATA24, SMYD3, SERF1A, WNK1, VTN, CDKL2, MRPL20, IFT81, NDST1, NXT2, CMBL, YPEL2, FAM133A, NCLN, ZNF691, HOOK3, RPP25L, RAF1, ESRRA, ZKSCAN1, CRY2, ORC3, SFXN2, TXNDC9, DIDO1, DENR, BEND2, NUBP1, CDK3, DNAJC19, EXT1, MXD4, CDK1, UTP3, MAPK14, PFN4, PARS2, EPHB6, ADAP2, ADAP1, DDX18, AATF, C16orf78, FRMD5, COX8A, USP6, LDAH, PCYOX1L, PABPC5, HOXC6, TARP, PRR30, MICU1, TMEM43, RPS6KC1, CAPN7, PAPSS2, FGF16, CCDC127, MRPL34, AGO2, ATAT1, RAB15, TTPA, BMP7, PHYH, RIC8A, ASB7, RGS13, TEC, CAPSL, MARK2, PTRH1, RECK, HMOX1, CIRBP, GSK3A, ATP6V1D, TBC1D22B, TPM1, YPEL4, TRIM34, DIABLO, RGS8, RASD2, DHRS2, VRK3, ZNF280A, APOBEC3F, JRK, HRH1, DAAM2, HIBCH, MCM7, WDTC1, SNRPB2, WWC2, PIK3C3, UBL5, NIPSNAP1, DDX54, DPP3, JMJD6, PTPN1, DAW1, RAPGEF4, DHX40, PAQR4, MRPS34, COA5, LETMD1, NGLY1, GBGT1, NSL1, TTLL1, MED29, ADAT2, VN1R1, TOMM20, TMEM167A, SF3B6, SELENOK, B4GALT7, ZNF471, GOPC, DEGS2, IGF2, TMC4, AHDC1, MPP7, LHFPL6, UMOD, STIMATE, HOXB5, CIMAP1A, FHL1, RIGI, SYTL4, MRPS12, ZFC3H1, THRB, KCNIP4, SLC35A2, FCGR3A, ENKD1, RTL8A, RFX3, MAP3K13, TVP23C, TSFM, PRSS33, CPNE2, ODAPH, BDNF, CDK9, IMPA1, RAB11B, MAK, DUS1L, TRIM44, COX14, UAP1, CLK1, ALDH16A1, FARSA, OAS2, AMBP, SP140, COX6A2, RPA1, HNRNPLL, TTLL7, SH2D1B, SMAD3, FBXO38, CFC1, KIT, CEP15, KIF12, RPS11, VPS37C, RPAP3, IGSF10, FNBP1, SLC9D1, SIPA1L2, RELCH, ZC3HAV1L, OSBPL3, HS3ST1, MRPL14, TNK2, BIRC5, CARNMT1, GRB10, SLC35F6, TPD52L3, LRRC20, MRPL58, H1-0, CRYM, DHX58, SLC1A6, TCEANC, ZBP1, SYT6, MTOR, PLPP5, MRPL11, SLC22A9, UBD, CPEB4, MRNIP, ZCCHC17, DCUN1D2, CSNK1D, PSAT1, GTPBP10, MRPL51, IFIT5, ICA1, BMX, RIOK2, ERBB3, GBP2, BZW2, CELF2, ARL17A, AREG, MCM10, DHX9, SPMIP4, OR7A5, RETREG3, MANF, CILP2, IL1A, AKR1A1, GSK3B, DDRGK1, REEP5, C19orf73, PTP4A3, CDKL1, GPX2, PXMP4, STX5, TSSK2, CHD2, TPMT, RPS19, ZHX1, PDSS2, IFT57, SIGIRR, MECOM, LILRA3, KAT7, BMP2K, DCLRE1C, SLAMF8, UXS1, CLK3, MAP3K3, IQCH, MAP3K4, RASL12, ANXA1, SERPINE2, GASK1B, FBXL12, NEK7, HIPK4, MAGEB3, CKAP2, GRB7, ACVR1B, MRPS11, CA1, CRYGN, TTC27, CKM, SENP2, CSNK1G2, PCDHA7, BLVRA, PSMB1, AQP9, ZMYND11, DNAJC30, CELF1, PTPN7, SUCLG2, CSF3, IVD, ACSL4, ITPA, MEST, SPTSSA, SOCS5, TMEM234, CDK17, BRMS1L, USP2, BCL6B, PSMD11, MTURN, FAM53A, ENTPD5, BARX1, HBEGF, SLC27A3, ZNF581, AICDA, SUGCT, APOA4, MRPL27, SH3BP5, GTPBP6, PEX1, HNRNPF, UPP1, POFUT3, FDCSP, RTN4IP1, GTF2E2, CCL19, LPIN1, PTPN22, UTP23, DDX17, SPOUT1, PRKCH, CASP7, GSTM3, CXCL11, CXCL12, KCNAB1, ERBB2, ARPP19, SYK, IFRD2, TRAM1, HM13, CENPT
Column: Table_1.XLSX-sTable3-Unnamed_1
Caption: 30 MS samples. The demographic features of patients and healthy individuals are summarized in **Supplementary Table 1**  Click here for additional data file

Genes (391): DNPH1, SPATA46, PACSIN2, HPGD, LDLRAD3, ATE1, RNASE8, WIPI2, CARD14, LSM14B, RNF115, CBS, KCNRG, CSF1R, ZFYVE19, RRM1, CREM, CYP4F11, ANK1, SGO1, TBXAS1, SEC22A, CLMN, DENND1C, NAALADL2, BEND5, MELTF, KCNAB2, ZNF44, EPHA7, ACMSD, DNAI1, SPATA19, DNAJC5B, PACRG, EXOSC8, GTSF1, CGB3, ARL8B, SUN5, LGALS3, RARB, EMB, EXOSC5, PRAP1, RCHY1, MED28, SOX5, ZG16B, DOK6, RAB28, SMCP, SFXN3, GABPB1, OSBPL2, SLC9B2, SOHLH2, FOSL2, REG3G, BCAT1, LIMCH1, CLIC2, CDK13, FAM194C, FUBP3, LRAT, PAH, SEPTIN4, STOML3, PRR16, KLK6, KASH5, ZBTB8A, PFDN1, CDC20B, ARHGAP17, PPP6R2, TK1, PROK1, ODF2, PAGE2, CYTH4, SLC2A4, PHC3, SMUG1, SLN, KLF12, CCDC69, QKI, TYROBP, TRIM17, LRRC49, NINJ1, THEM5, WASHC2C, GLRX2, CIAPIN1, PFKFB4, MPZL1, FUCA1, GMEB1, AP3M1, SFN, CHEK1, HEATR9, PCLO, C5orf58, FDX2, S100A7A, STAT6, PDE7B, TSLIG1, PKLR, AMDHD2, SGK3, SAMD13, YIPF5, MYLK3, PRAC1, SPTB, KCNMB3, EMCN, OCIAD2, DNAJA4, SIRT1, PPP6C, S100A7, PLEKHM2, TESMIN, RBPMS, THEMIS2, CD244, PAPOLA, IPO4, FAM219A, EXOG, DMRTC1B, DACT3, PRRT2, GCHFR, NEK4, MVB12B, ITM2B, MYOZ2, MGAT4B, PARP11, G6PD, ICAM4, MLC1, MYL1, RPS6KA6, PRH2, GSTO2, NMB, NUP58, RELA, SAT2, SLC7A8, GK5, BHMT2, GAGE7, ECI1, CDK9, LRRFIP1, ACVR2A, PANK3, ERO1B, MAP3K11, CHAC2, CAMK2N1, VEGFD, GASK1B, PIGG, MAPK1IP1L, C20orf96, ZNF718, CALU, SPANXD, IFNG, BFAR, RTBDN, SAMD12, CNOT7, LMX1B, CARF, NQO2, KLK7, ASB6, NUMB, FGF19, SLC11A1, CISD1, USF2, BCL10, DCTN6, MED6, PTPRO, NECAB2, TEN1, HSBP1, MFSD6, PPP3CA, MAIP1, ARL1, SPATA32, GPAT4, CRCP, CAMKK1, EMC3, CCDC82, APOH, KLF7, TPD52, OLFM1, MED22, STIP1, CA14, CCDC88C, PCTP, TEDC1, MTRF1, CASZ1, GOLM2, ZXDC, PAK2, NCAPH2, MAPK10, CCL3L3, NEK3, PSAT1, BHMT, FBP1, HIPK3, MESD, CPB1, GRIN2C, DCTD, ADAM2, PCSK4, APH1A, FAM168B, HLA-DQB1, FBLN5, MAPK9, UNC5CL, IZUMO1, ARSD, CNTROB, TMEM270, NMI, CTRB1, HSF1, MDH2, TSKU, NCF2, SEC61A1, GATD1, CRYBB3, VTI1A, FGFR1OP2, PSMD7, PRPS1, CAMKK2, SEC13, ASAH1, KLHDC9, FOS, IGSF1, ANAPC16, PKNOX1, COQ9, PABIR1, LGALS1, PNPT1, TUBG1, MSH5, EDIL3, PRDX3, FLT3LG, CD40, CEP97, CLCF1, JADE2, MND1, CARTPT, HES6, SGPL1, DLG3, LSMEM2, P2RY2, CSH1, NEK2, LSMEM1, RNLS, HGS, PAGE5, BRAT1, PSMB8, PHTF2, TAFA5, SEPTIN5, NCAM2, NCAPG, ZNF333, POGZ, TRIM40, TIMM23, CMAS, CNEP1R1, SEPTIN9, TAGLN3, CYP4F12, FBXO6, CCNB3, CTDSP1, NRSN1, GDPD5, SPRR2G, KCTD10, ZMYM5, RFK, GCDH, RAP1GDS1, SH3TC1, IRAK4, ZFYVE28, GTPBP3, APRT, CTBP2, PSME1, CFAP161, GYG2, ARG1, ATG13, GCA, RALGDS, MDP1, RALGPS1, SLC6A6, HAS3, YY1, PDPK1, MCFD2, SEPHS2, HS2ST1, MVK, MIGA2, FAM9C, NAXE, HDDC2, PPT1, CASTOR1, IL23A, SSBP3, PMEL, MAP2K6, CEP72, SF3B3, HOXB7, TWF1, AXL, KYAT3, CAST, CT55, MCM5, DERL2, CRYZ, PPIL3, RAP1B, PROZ, ELOB, ACVRL1, NXNL2, TSSK1B, ARL6, GLUL, BAALC, RBM38, CAAP1, PRDX2, LHPP, TP53TG3, POC1B, MRPS30, LRRC8D, GLOD4, TMX1, ADAD2, EEPD1, CDK2AP2, MTURN
Column: Table_1.XLSX-sTable3-Unnamed_8
Caption: 30 MS samples. The demographic features of patients and healthy individuals are summarized in **Supplementary Table 1**  Click here for additional data file

Genes (1079): WNK1, EXT1, GJB6, RNF185, NXNL2, PHTF2, SH2D1B, ZBP1, TWF1, DNPH1, GSK3B, PNKP, RIOK2, PDPK1, OSBPL3, MISO1, C17orf58, LIPT1, DUS1L, TEN1, ARPP19, APOH, SLC7A8, TARS1, CSF3, PLK3, YPEL1, ING1, MAK, MED28, LDAH, UNC5CL, FUCA1, DDX18, GBP2, ACOT8, EPHA7, ZMYM5, MED29, EXOG, MEOX1, GAPDH, TOMM20, CARD14, NUMB, MPZL1, GLOD4, CENATAC, TMEM270, TRH, SF3B3, BPHL, PODNL1, IFNG, CYBRD1, DENND1C, HMGB4, CMAS, MED24, C16orf78, LSM14B, CPNE1, TAF1B, ZNF471, SPTSSA, STIP1, SYT6, DNAJB14, IARS1, KCNRG, MRPL27, HS2ST1, CXCL12, RAPGEF4, MYOZ2, TADA2A, HDDC2, WNT2B, SOCS5, RPS6KA4, KIF20A, RASD2, RCHY1, SUGCT, UBASH3A, NR2C1, RIPK2, HMCES, MXD4, HS3ST1, NDUFB7, TFPI2, LGALS1, TMEM14C, TUBG1, NEK4, DHX40, PRSS33, SIGIRR, AGL, EHF, PANK4, RARB, HBEGF, FCGR3A, PRAC1, COPS2, SMUG1, COMT, HNRNPLL, CDK2, RNF170, SEPHS2, SEC22A, CLN6, RBX1, UNG, SPEM1, CYP26A1, RPS19, DRC8, TRAM1, RTBDN, THOP1, STIMATE, GATA3, SENP2, SNAPIN, LMX1B, ICAM4, MTOR, GASK1B, CISD1, LIMCH1, LRRC20, CT55, COLEC12, MAGEB3, PROK1, VN1R1, TRABD, ABCA6, C5orf58, STK40, TSSK6, PKLR, CPNE2, CARTPT, LGALS3, CSTF2, ANK1, GRB7, TNK2, CCL3L3, SLC9D1, RPS6KC1, SEC13, MRPL16, GCHFR, WARS2, ITM2B, DNAJC30, GCDH, RNF112, KLF7, JMJD6, RASGRP2, CRYBB3, S100A7A, ADAP1, CSF1R, GSTO2, CCDC69, NAALADL2, CCDC82, GSK3A, SLC37A3, C19orf73, RBM15, SYK, CCNE2, CYB5B, ZMYND11, ESRRA, TBC1D22B, RPS10, EEPD1, USP6, SLC35A2, FGFR1OP2, NEK3, MS4A4A, APEX2, ZCCHC17, TYROBP, PTPN22, RAC1, KLHDC9, DEGS2, RAB15, TVP23C, TK1, CD247, CHEK2, FAM20B, IL4, GBGT1, MRPL10, ADAD2, CDK7, TBXAS1, ATE1, PPARD, LETMD1, GPAT4, LRRFIP1, DAAM2, MAPK14, MELTF, CACNG3, TRMT1L, MECOM, CKM, MND1, MICU1, LSMEM2, UVSSA, ADAM2, FUBP3, F8, PMEL, RPS2, IGF2, LYRM1, CCNG1, BBS9, EPHB6, BFAR, GAGE7, NTRK1, MAP2K6, ROCK2, ARL8B, CNTROB, RNF130, TBPL1, ERO1B, IFT57, UBL5, NOSTRIN, KCNAB1, ICA1L, DNTT, NGLY1, FITM1, ZMAT5, FBXO38, UPP1, PSAT1, ELP3, LHPP, FAM194C, NMB, EIF1AX, RPAIN, CPB1, SRPRA, IL23A, TSFM, CDK10, EPB41L5, MIGA2, GAGE1, ACMSD, CDK17, FLT3LG, GMEB1, BRAT1, TRIM44, MRPS11, PIK3C3, TRIM40, ZKSCAN1, PRR30, PAK6, RALGPS1, DHX58, BMX, CIMAP1A, P2RY2, LPIN1, HPGD, ZC2HC1C, CGB3, RASL10B, MED6, PAK2, ZAP70, NNT, PIGG, CXCR4, CNOT7, ZFP2, SGO1, DUSP21, DUSP26, FAM53A, UBXN10, XIAP, SLC36A4, TIMM23, HGS, IMPA1, HIPK4, DNAJC19, STX5, MRPL55, CAPS, NSL1, ZXDC, FAM120B, SLC27A3, TRAPPC2L, BAALC, SLC9B2, MRPL34, MRPL51, TSKU, TTLL7, IVD, CYP4F11, IL20, B4GALT7, KCNAB3, MAP3K11, LARP4, SYT1, MRPS12, CFAP161, TMEM43, RECQL, CSRP1, FBXO36, TPD52L3, ATP5MF, CKAP2, RSPH10B2, CAST, NXPH2, CEP15, FAM219A, GDF2, SFXN2, GCLC, LSMEM1, NCF2, SLC25A11, FGF19, GOPC, ZDHHC12, MAPK10, TEDC1, DACT3, NXT2, RNLS, MAP3K4, CD244, SERF1A, CIRBP, PRMT9, NLRP3, PROZ, TMEM234, PLA2G4D, AICDA, SPTB, PAH, PARP11, THEMIS2, CSNK1D, SNRPB2, TBCK, WWC2, HNRNPF, ZNF346, SHMT2, ACVR1B, NABP1, DNAJB8, RSL24D1, MYLK3, CCDC70, DENR, RPA1, IFI27L2, MFSD6, TRIM34, TESMIN, RASGEF1B, CARNMT1, SEPTIN4, PSENEN, NEIL2, COX8A, PCCB, KCNAB2, NCAPH2, TPMT, PDSS2, SPRY2, HOXC6, CRYGN, RDH11, OLFM1, ZNF44, SH3BP5, UMOD, PLPP5, CARF, RBPMS, GTSF1, IFIT5, SLC27A2, EXOSC8, WIPI2, ADGRG7, FBXO6, CDC42BPB, CCDC127, PPHLN1, PAGE5, CMBL, FDX2, TP53TG5, FNBP1, PKNOX1, NRSN1, KEAP1, SLC52A1, CCDC88C, FMC1, RGS8, ERBB2, MTURN, EDIL3, LY86, SANBR, SIRT1, PRDX2, CASP7, MVK, DDRGK1, LDLRAD4, PSMD11, MLC1, LNX1, APTX, PSME1, CENPT, C3orf18, NMI, FRMD3, TRAP1, RALGPS2, G6PD, PRKAG2, PRH2, H1-0, PSMB1, GNLY, CA14, GRIN2C, ANXA2, BCAT1, SEPTIN5, BIRC5, FAM156A, MCFD2, GLUL, MAD2L1BP, PPP3CA, YIPF5, DPP3, GLRX2, ARL17A, CHD2, CLEC1A, SPANXD, AURKC, PRKCH, CSH1, NCALD, HM13, GDPD5, METTL9, SLC35F6, NQO2, NEK2, PACSIN2, MTIF3, TSSK2, DOK6, FAM133A, HRH1, CSRNP3, ORC3, NIPSNAP1, FAM168B, ARL1, PANK3, ARPC1B, CRIP2, PTPRO, AMDHD2, UTP3, NAXE, SLC2A4, AATF, BDNF, NDST1, SLN, RNF115, IFRD2, IGSF10, KCTD10, SUMF2, PLEKHM2, MRPL58, PPIL3, TCEANC, GCSAM, ICA1, PNPT1, QKI, CDK9, RPS16, TSLIG1, CAPSL, BCL10, DNAI1, CLK1, KYAT3, OCIAD2, MECR, ARHGEF5, STOML3, LDLRAD3, MESD, RPUSD4, GABPB1, UBASH3B, APH1A, NINJ1, TAP1, CRY2, SLC2A6, SPRR2G, RTL8A, TAFA5, ODAPH, MSH5, PABPC5, RAB28, HEATR9, SLC11A1, HOXB7, FHL1, DCTD, PPP6R2, AKT1S1, C20orf96, ADAT2, YPEL4, FBXO22, CRCP, TBCD, VEGFD, FOSL2, POC1B, PCSK4, SCO2, ZFYVE19, UBE2D3, LRRC49, SFXN3, SDCCAG8, PEX1, CDK2AP2, CYP4F12, PHC3, HIBCH, CD40, PWWP2B, FBP1, HBM, MOB3A, BZW2, COPS5, NDUFS4, KLK7, KLF12, REEP5, DCTN6, CBS, LRRC28, RANBP6, IRAK4, MAPK9, CTBP2, ROGDI, RHOH, FYRD1, KLK6, TMX1, GTPBP10, ZNF718, GYG2, SUCLG2, CNP, HSBP1, SOX5, ATG13, DGKE, HSF1, VPS37C, CAAP1, CELF2, FGF16, TP53TG3, HAS3, PAPOLA, CYTH4, SF3B6, PIMREG, SMAD3, C1orf146, DPPA4, SLC35B3, DNAJC4, DIABLO, PLK1, WNT4, PTPN7, ZNF254, SLAMF8, CFC1, CHEK1, SYTL4, GNL1, CTDSP1, GTPBP3, UTP23, TBC1D10C, PHF11, M6PR, RAP1GDS1, GTF2E2, PFN2, RGS13, PRPS1, FAM9C, RNGTT, MANF, TEC, MEMO1, COX14, OSBPL2, ITGB1, CRYZ, SGPL1, KLRC4, CPEB4, SAMD13, PSME2, THEM5, ZFC3H1, SMCP, EXOSC5, NUP58, WDTC1, DDX54, ANAPC16, MRPL21, USF2, MTRF1, GTPBP6, SRRT, ITPA, DDX17, ECI1, EPB41L4A, PPP6C, PRKX, ZNF581, ENKD1, MED27, SULF1, CDK18, KCNIP4, ETNPPL, PCDHA7, PACRG, LHFPL6, ASB7, ZKSCAN8, SLC22A9, CSRP2, SIPA1L2, ASAH1, SELENOK, GRB10, VRK3, MVB12B, AREG, SPATA24, WDR25, MRPL1, BLVRA, CREM, SSBP3, AMBP, MCM7, IPO4, AKT3, ERBB3, TTLL1, IFITM3, SEPTIN9, PAGE2, ZNF280A, MYOT, NR2E3, CA1, TBC1D20, HLA-DQB1, FRMD5, MRPL11, HBG2, CCL19, MAP3K3, MRPS34, SPAG6, MRPL20, GPATCH2, FOS, HOXC4, SPATA46, NUDT16L1, SPATA19, FBLN5, AQP9, SOHLH2, GABRA5, PFKFB4, MARK2, AKR1A1, YPEL2, MTCH1, POFUT3, RFK, GNA15, CSNK1G2, EMC3, DAW1, PSMD7, ODF2, TPRA1, BMP2K, MCM10, NEK7, RASL12, CDKL1, COX6A2, JRK, TCAF1, WASHC2C, EMB, TMC4, ZBTB8A, CLIP4, RAF1, DYNC2LI1, HOXB5, JADE2, SEC31A, DUSP11, TIPE1, DCLRE1C, EIF2B2, SAMD12, MDH2, CAPN7, BCKDK, PDE7B, PEX16, UXS1, RELA, MRRF, ACVR2A, ANXA1, SUN5, CELF1, IL1RN, SH3TC1, HMOX1, UNKL, STK16, VCF1, DDX20, FDCSP, CRYM, GRK4, ZNF691, BHMT, IQCH, RFX3, STOML2, RETREG3, SLC6A3, HES6, SEC61A1, RALGDS, VTI1A, RPP25L, CDK3, UAP1, ERG, PAPSS2, NUBP1, PPT1, FGF12, TTPA, PTRH1, NCAM2, ILK, PRAP1, RBM14, ZSCAN5A, MYL1, METTL13, ZG16B, KYAT1, RPS11, LILRA3, ELOB, COQ9, NCAPG, TXNDC9, FARSA, PAQR4, CAMKK2, GATD1, PABIR1, NANS, RELCH, PTP4A3, AGO2, ENTPD5, DYRK2, POGZ, CNEP1R1, HOXA1, PTCD2, NECAB2, ADAP2, FGF2, CEP72, APOBEC3F, TTC27, PON3, DHX9, AHDC1, SIRT7, ZC3HAV1L, RPL12, TMEM254, IL1A, GSTM3, WDR45B, TSSK1B, ZFYVE28, MPP7, ZNF333, RNASE8, H2BC5, DCUN1D2, NEK6, MRNIP, TAGLN3, ERC1, CLEC3B, PRR16, HMGCR, PTK2, ARHGAP17, KAT7, GCA, FMR1, IFT81, DHRS2, RAPGEF3, PCYOX1L, AIFM2, PCTP, MAP3K13, TPD52, KIT, CXCL11, PSMB8, RAB11B, ASGR1, ARSD, FNDC11, MAPK1IP1L, CDC20B, CAMKK1, SAT2, LRRC8D, KASH5, CLMN, BCL6B, RECK, SRPK2, EDC3, BTRC, CAMK2N1, ATAT1, CLCF1, COA5, ALDH3A2, DENND6B, ALDH4A1, ACVRL1, BLOC1S1, IMP3, MTG1, PHYH, TARP, CDK13, RPAP3, AMMECR1, DCANP1, BEND2, CASK, RIGI, MRPS30, SLC10A1, TUBGCP3, APOA4, MRPL14, PRRT2, AP3M1, COX6B2, RPUSD2, GATA2, OAS2, BMPR1B, MEST, PXMP4, DMRTC1B, CASTOR1, RCAN1, MAIP1, DERL2, THRB, TAS2R60, SPATA32, EMC9, RAP1B, THRA, IWS1, SP140, CDK1, RPS6KA6, SGK3, TRIM17, MAPKAPK3, STAT6, MDP1, KCTD18, APRT, BRMS1L, SND1, CRHR1, GOLM2, EZH2, S100A7, MPP2, EYA2, CEP97, CHAC2, TBCCD1, TCP11L2, REG3G, CLK3, TPM1, DIDO1, ZHX1, ASB6, EVA1A, PCLO, SERPINE2, CDKL2, SNAI1, DHDDS, SPOUT1, DLG3, SLC6A6, SETD4, SRSF8, LRAT, UBD, FBXL12, TNFSF13, SFN, MCM5, SRMS, KCNMB3, BHMT2, AURKB, CALU, EPHA3, GPX2, ARG1, PAEP, MGAT4B, DNAJC5B, PRDX3, ARK2N, TMEM167A, ALDH16A1, PTPN1, RPS17, PARS2, GRIA2, MED22, BEND5, CASZ1, AXL, GADD45G, VTN, PFDN1, IZUMO1, RIC8A, ACSL4, SAA1, HIPK3, FBXO24, IGSF1, HOOK3, CYB561D2, PFN4, BMP7, GK5, KMO, SPMIP4, VPS29, BARX1, CILP2, ARL6, RRM1, USP2, SLC1A6, ATP6V1D, CCNB3, CIAPIN1, NCLN, CTRB1, RTN4IP1, DNAJA4, BUD31, YY1, OR7A5, KIF12, CYP2R1, SMYD3, RBM38, EMCN, CLIC2
Column: Table_1.XLSX-sTable4-Unnamed_2
Caption: 30 MS samples. The demographic features of patients and healthy individuals are summarized in **Supplementary Table 1**  Click here for additional data file

Genes (1726): CA5B, AP3M1, TMPO, CCNH, MDH2, RABL6, UBA1, COPB1, DDHD2, RIOK2, CTNNB1, MOB3A, FAN1, RNASE8, PES1, STX5, MMP13, MED6, TIMCC, SERPINB9, HSCB, PTK2, CYP4F12, NRF1, BTRC, HPD, NFKBIE, PLEKHS1, KCNS3, CYB5R4, CHAF1B, BOLA3, DDX11, CA14, CARNMT1, DNAJB2, SLC25A25, GYPE, FOLR2, CARD9, CTAGE6, IP6K2, NRARP, APOBEC3G, NUBPL, SPSB4, ADGRG5, TEDC1, DYNLL1, MPPED2, PRR16, SERPINB2, GAPDHS, GPD1, PTMS, FOXS1, MRPS28, NDUFV2, HABP2, CCDC88C, MAGEA3, CCN4, ABCA6, MCCD1, PRDX2, STK31, RASGRP2, IQCK, TMX3, LACTB2, MAD2L1BP, SIGLEC12, DYNLRB2, SLAIN1, TCEAL5, SRR, PANK4, SLC35F2, ANXA8, ATP6V1E1, PKNOX1, ABHD4, JAK3, NXN, PDZK1IP1, MEOX2, SYCE1, GPBP1L1, PPP3CA, GSTM4, JHY, CXCL2, NECAB1, ADPRHL1, UBE2G1, DHRS3, ZNF410, PLK2, SUMF2, MYL6, GNS, NSMCE4A, CTSB, PROK1, DCP2, USF2, DBF4B, NCBP3, SYNGR4, NDUFS4, ATP6V0A2, STXBP4, DLG3, PIK3C3, TMED2, JADE2, FCER1A, SF3B3, VAPA, HLCS, GTPBP1, SERPINE2, AHI1, ABCD4, DUS1L, IMPA1, GRAMD4, AKTIP, LGALS7, BCKDHA, ARHGAP9, PNLIPRP1, ACTL6B, AKAP1, CTSC, CDK14, FBXO22, GRAMD1C, MYL4, BGN, MB21D2, ATP5PD, PLPP1, PIGL, GLUL, TFEB, ENO2, HES6, DCDC2, ZHX1, LASP1, LAMC1, LAP3, RARB, PRH2, PTGES3, SLAMF8, EPHB3, TPM4, NAP1L2, RSPH10B, FKBP1A, LDLRAD3, FOS, SMOX, ARID3A, OLA1, ARPC5, LAIR1, UNG, PRAP1, UBXN7, PCDHAC2, ADM, PEG10, CLIC3, BMX, OAS2, RIC8A, MLST8, MCM6, BEND6, ARHGDIB, NCLN, CELF4, ETFBKMT, FLT3, CENPQ, OSBPL2, CRCP, HIPK3, CCS, ELAC2, HBM, TSSK3, AFAP1L1, PSTPIP1, METTL9, CLDN7, PHPT1, WDR83OS, MVD, OPA3, SWSAP1, MIER1, LILRB1, MRPL44, DCPS, BPHL, INTS7, TAOK2, DPEP2, PLEKHO2, WDFY2, TXN2, MLLT6, MED24, GDE1, WSCD2, BAP1, ALOX5, PEX7, RBM4B, GCNT4, HACL2, AK4, ELOB, TCAF1, BPI, PSMD7, UBOX5, TESC, POGZ, SSBP3, GNLY, GSTA4, KLK1, R3HDM2, POLE3, POLA2, TEX261, USE1, FILIP1, NDUFAF7, GBA2, CCDC74A, EPM2A, TBC1D10C, MET, RNF128, CAMK2D, GPATCH3, BUB3, COX8A, TDP1, SERPINB4, DKK4, UBE2U, NOL12, TSPAN14, AKAP5, STXBP1, RPF2, GCLC, MPZL1, ANAPC11, BMAL1, RBM8A, NME5, NEK7, PACSIN2, PCK1, MTMR1, PSMD11, SGK3, TIMM10B, BLTP1, KIAA1191, DTNBP1, GTF2F1, KLC3, ALDOC, RPS6KA3, SERPINE1, RBFA, CPB1, EEF2KMT, ZNF839, FAM133A, AFG1L, CCNE2, BYSL, SFN, HBS1L, MAP3K4, ASB2, ZNF641, CORO1C, ABHD11, ZNF232, S100A12, CAPN2, AGFG1, PRKRA, ZKSCAN3, LRRN4CL, ASPRV1, TRIM29, EXO1, DPYSL5, MFSD6, ENPP7, RAB10, AGL, FSIP1, MARS2, ALKBH3, RASSF8, PIK3R5, OTX2, CD40, BORCS5, POFUT3, RASSF5, MMAB, NIF3L1, GCHFR, MS4A8, DDX54, ZNF655, SUCLG1, ABCG1, SLC52A1, TFCP2L1, SPPL3, DPH6, TEX264, CPEB4, ORMDL3, SUGCT, MAX, DDX17, CAAP1, SLC25A33, EXT1, CYP1A1, LIMK2, PTBP2, GPX8, FIP1L1, BSG, ODR4, ELOVL2, USP2, DPT, KCNJ15, HGS, ACTR1B, CLEC18C, DCUN1D1, PTPN1, RGS1, PTPN5, CFAP263, CCL5, RFX5, MIOS, SOCS2, ODAPH, STIMATE, PSMA6, B4GALT7, MCM10, SPEG, VPS26A, MEIS2, AK2, EPS8L3, ABHD17B, TLE4, LAD1, PPFIBP2, STK4, DDX4, ARL17A, CXCL13, ARHGEF6, BATF2, TGFBR2, NEK6, NUDC, AQP5, CDK6, MINDY3, CRK, FCRL1, ACTR1A, USP33, EXOC7, ARG1, APOA4, FYCO1, TSPO, LIMD1, B3GNT3, BCL11A, FAAP24, UVSSA, PDHA2, RAC1, DUSP16, MAPKAPK2, CARF, SERTAD2, GPATCH11, LY6G6C, FAM162A, ST3GAL6, CD44, TRIM15, SLK, REEP1, ENKUR, TEKT3, NECAP2, RBPJ, APOF, ACSL3, VPS33B, MAPK1IP1L, SF3B6, CDC37L1, ERCC6L2, AIFM3, NPM1, CD209, SKA3, DEFB4A, RWDD2B, JCHAIN, GNAI2, FBXL12, SPATA24, DCK, TFF2, PSMD5, PCMTD1, SLC4A1AP, MARK2, PMM1, TMEM31, CRY2, TPD52L1, MYDGF, WASF3, PLIN2, TSSK2, CD84, GGCT, OCIAD1, NPTN, LARP6, JKAMP, DHRS1, PRRT2, TGFB1I1, HDAC1, KPNA6, MFAP1, CSNK1D, CPNE2, RPS10, CSAG1, ZRANB1, HOXC6, NPR3, RIOX2, RPUSD1, HDGF, ITGB1, PDE7A, PHYHIPL, PMEL, RUNDC3B, HSPH1, SLA, EZH2, TULP2, ING4, HBG2, CDC42BPB, XAGE2, TP53I3, MARCHF1, LMOD1, TTC38, ABR, DNAJC5B, PIMREG, PARP3, BAALC, C1orf159, PACRG, TRIB2, UBE2H, SULT4A1, RFXANK, FAM124A, ACVR2A, ALOX5AP, IST1, GRHL3, RNF130, STOML2, ZNF398, PFKFB3, ZFYVE19, PODNL1, IPO11, PPP2R3B, CRYZL1, ITPRIP, TMC4, RIC3, GASK1B, CD300LG, P2RX1, NEK2, VAMP5, C6orf141, MYOG, DNAJB1, ICA1, TMOD4, PPP6C, SCAMP1, CD74, ACTC1, THEM4, DDC, ARF3, MRM3, ZNF280A, COQ9, PGRMC2, CATSPER2, HBG1, PLD3, PITPNM1, BAG3, ISCU, SAA1, PLAAT1, WDFY3, CRTAC1, SSX3, PPP6R2, MSRA, LGALS3, EIF2B5, NOC2L, HOGA1, MCF2L, ATOSB, DIO1, COG4, CYP26B1, RASSF3, TMX1, LRRC8E, DPYSL3, ECI1, NUDT9, DMWD, SEPTIN9, SPG21, SMUG1, P4HTM, ROR1, HLA-DOA, HOMER3, ARL6IP4, BOLL, TFF3, CALML5, LMBR1, PPP1R8, CCDC196, PITPNC1, PSMA4, GTF2A2, SYT9, TLCD1, ANXA10, AHNAK, KIF3B, TIPIN, PRKCZ, CALB2, DPP7, CSPP1, PSAT1, ENO3, PELI2, CHCT1, RGS4, NRBP1, FABP7, NDUFA3, SNAP47, LRRFIP2, CSDC2, DNMT3A, M6PR, DYNLRB1, PAIP2, SUCLG2, FBXL2, OVOL2, TWF1, UBE3A, HAUS8, RAI14, MAPK3, GLYR1, PLAC8, RAB24, CCDC89, NICN1, RAB3IL1, SEPHS1, FBXW11, IKBKE, RSRP1, TMEM254, HAND2, PTPN22, TNS1, DAB1, SQSTM1, PPP1R16B, SYP, MED23, RTP2, GRK7, TAP1, RHEBL1, CLDND1, SUN5, GKN1, MRPS16, GORAB, DOK6, CNTROB, C8A, SLC10A1, SHISA4, FSD1, CREB1, FUNDC2, ERICH5, TMEM139, SZT2, MYT1, RBFOX2, RBPMS, WDR1, RTF2, GTSF1L, CSF2, ABHD6, PEX16, BCAS3, TBCK, SHTN1, TESMIN, SPP1, NDUFB4, GNE, SLC5A12, TARBP2, MT1B, A2ML1, MAOB, DCANP1, EEF1D, CCDC25, SYCP2L, MANF, TBC1D9B, EFTUD2, WASHC2C, WDR48, TMX2, IFT27, ZSCAN1, ZDHHC15, YPEL4, EXT2, AICDA, PTGIR, SH2D1B, MRM2, EXOG, PTPN7, AP3M2, TUT4, IGSF21, CHEK2, CCNG2, PI16, CHUK, NSUN4, RTN4IP1, MAPKAPK5, APRT, MCTP2, PPIG, KLK6, PDPK1, ERCC5, YPEL1, WDFY4, UEVLD, PRNP, SSH2, ERC1, OTUB1, RNASEL, CETN3, CDK9, WNT2B, CAST, UBE2I, MYBPH, BCAT2, IFT88, CHN1, CSN1S1, TRIM44, FAM114A1, KPNA2, SOD2, SETDB1, OAZ3, ANKRD13D, AURKB, IGF2, PDE8A, HERPUD1, RGS8, CYSRT1, IFI35, ATXN3, SLC35B3, FMNL1, LIMS2, SLC71A2, UBE2K, DCLRE1C, SEC23IP, DDR2, KCNE4, TMEM252, TRIM16, ERAL1, OLFM1, SRSF10, TRAP1, PTP4A3, TMEM40, CLASRP, NT5DC1, MED9, STK16, SIMC1, VSTM2A, FBXO4, MYL1, KIF20A, TPD52, TMCO5A, PRKAR2B, UBL4A, SOCS5, ASNS, DCUN1D2, UBQLN2, CPAP, CABP7, SPART, PASK, PFN4, MUCL3, RFPL3, PHF20L1, FGF2, CIRSR, CDKN2AIP, WNT4, RAB11B, ALOX15B, CCDC40, SLC35B1, TPP1, CSF3, ZAP70, QKI, MARK4, KCNAB1, MGMT, COQ3, CWC15, MEMO1, TCEA2, MAB21L2, KIT, PTGR3, UCHL1, KLK9, PLG, DYNLT1, UBE3C, EQTN, LRRC28, AADAT, NAPA, ZCCHC8, TTLL7, CXCL10, MFAP3L, SH3BP5, RPLP2, TUBA1B, AP4B1, TMEM60, SCGB3A2, ZWINT, ACVR2B, BNIP1, SMARCB1, GJB2, MND1, GMPR2, LY86, EIF5A, DCLK1, KLRG1, ACLY, NECAP1, KCNRG, NUP50, SEC13, BIRC7, TYROBP, SIPA1L2, OSGEPL1, SPATA1, KCNE1, SURF2, COPS7A, CAPZA3, EEIG1, TCEAL8, PTP4A1, DOK1, FAAH2, METAP1, MAP2K6, C11orf58, BTC, CA3, PRSS37, SMIM11, WIPF1, PARM1, POLR3D, SRMS, SERF1A, AMPH, SLC2A4, TPRKB, CANT1, TSKU, SACK1A, PRKAG2, RPS20, TAF9, NDUFS7, RRAGA, PEX11B, FAM53A, SCG3, SLC7A10, PICALM, RAPGEF3, ZNF695, TMEM268, TFE3, CNIH2, KDELR2, ZC2HC1A, PEDS1, IL27, SEC22A, CA7, CST2, SAMHD1, SLC46A2, VPS52, COTL1, AHSG, PLEKHG2, STXBP5, GNA11, S100A13, ZNF514, HLA-B, CUTC, MLKL, DNAJC12, PNMA8A, KCNK10, FAM204A, IL1RN, KCTD10, CLMN, PRELID2, RDH11, LVRN, ECI2, CD151, ZMYND11, ATP6AP2, SPATA19, PFKFB2, SNAI1, KIR2DL3, MCM2, FAM78A, EGFR, SDR16C5, HGD, RABL2B, GTF2H2, WBP2, PARS2, MYB, LMX1B, SULT1C2, CCND3, DNAJB6, NR2C2AP, MEF2D, WDR55, PANK1, MRPL12, RGS13, ZNF24, DIXDC1, RSPH10B2, MIGA2, ROCK1, MOB2, SYT16, PRORP, HVCN1, HCST, ICAM4, PIPOX, TRAPPC2L, SNAPIN, PNPLA2, DUSP29, CT55, COPS2, TOR1A, DYRK1B, CTDSP1, RBM34, ZXDC, TEX2, ALB, CNDP1, PCDHGC3, TXNDC5, CYTH1, CDK4, SULT1B1, CROT, PHF23, COPB2, FAR1, REG3G, NEDD8, IRF2, CAVIN4, ANKRD49, CYP2E1, PHYH, PBRM1, THUMPD1, NUDT13, LCMT1, ADH1B, HSD3B2, CREB3L2, NCSTN, ADAD2, HSD3B7, PAK6, EMILIN1, CLEC2D, BLK, GFAP, CNOT7, PLEKHG5, BBS7, ISG15, PRH1, TUFM, TMEM59, GABRA5, ZNF254, PTPN12, JMJD6, TFAP2B, ZC3HC1, ABCE1, C4BPB, CTLA4, ALDOB, PRKACB, FMNL2, MSL3, DAPK2, KLHDC10, NPL, TAF6, IQCH, DMPK, CCZ1B, ZNF597, CAMK2A, AIFM2, CRYGN, AKR1C2, NUDT12, ALDH16A1, FGFR1OP2, PARP16, USP14, TTC1, IFNA5, EIF4EBP3, TNFRSF11B, STX17, EZR, EIF2S2, ALDH8A1, IFT38, GJB7, SNN, SCPEP1, REEP5, PADI3, DDX21, SEPTIN4, EXOSC8, NUDT6, CMBL, TLE5, TRPV4, WDR45B, TBCC, KLHL36, FAM76B, SLN, MED29, SLC30A7, STARD3, VPS16, ALKBH7, PGR, FAM227B, PTBP1, IKZF4, CASP4, SMNDC1, UMOD, TMC6, SLC41A3, RCOR3, UBQLN1, TXNL4B, HSF1, DEGS2, SLC35A2, TMEM126B, AIF1, TRIM17, FGFR1, PARG, SLC39A1, CDKL3, KLK14, TRIM40, CHRNA7, DRAP1, ALDH3A2, OCEL1, EFNA1, IL20, FYTTD1, MAPK12, C1QA, P2RX6, TXNDC9, INTS3, LNX1, CDK18, CERT1, THAP12, MRGBP, MTCP1, UXS1, HSBP1, PHYHD1, LRRC3B, DHX9, CBY2, BOLA1, SLURP1, SASH3, PARD6A, SPON2, ITM2B, SLC30A5, TECR, FLOT1, MARCHF8, FAM163A, TVP23C, SLC3A2, SPTLC1, SAMD3, DNAJA4, HADH, RIOK1, UBQLN4, ANGPTL5, ZNF136, DGKG, KDM8, ANAPC15, MORN4, TMEM92, ARL6, LHPP, POLR2H, PMEPA1, NRBF2, ARHGAP26, PDCD4, ZNF140, SPTSSA, DRC8, TGM4, YAF2, MAPK10, DUT, ANXA1, ATP6V1D, NDUFB5, ANKS3, INPP1, HAUS6, MRS2, PTEN, HDDC2, MIS18BP1, PSMA5, SRPK2, IL25, UCK1, GLTP, RSL1D1, DVL2, GSDMD, MREG, CD177, ITPA, ZFPL1, HFE, CLDND2, SEMA6D, ACTN2, ALOX15, NHERF4, ARK2N, CAPS, PTPRE, FMC1, NCF1, PIBF1, CLEC1A, SEC24C, SERPINB6, DDX39B, IRAK2, STYX, SFXN1, DHRS2, RSKR, PRKCB, E2F8, SGO1, RNLS, DDX47, MAGEA12, SNRPB2, THRB, PFKFB1, KLRC3, GID8, UGT1A6, DOK5, GATM, RPS19, TBX20, TRAPPC2, PAK1, LZIC, NPLOC4, HMGCS2, RELL2, SFR1, SPDL1, MYLK, RAB37, KLC1, SHMT2, GRK2, PLOD2, ORC3, DPP3, MRPL10, TMEM25, POC1B, ENY2, WIPI2, FAM47B, PIK3CD, SS18L2, SYNCRIP, HSD17B8, C5orf46, CAMK4, NOSTRIN, SFXN3, FKBP11, GBP2, PWP1, DPYSL4, VCX, TBC1D22B, ACTL7B, NANS, MCM5, FARSA, GBP4, DTNB, ATPSCKMT, MARK3, RUVBL2, IFT54, IFT52, TAC3, IL17A, CTH, NTRK3, GNA15, NABP1, RGMA, CSF1R, MXD3, RPL12, CELA2B, LSMEM1, ZNF18, RAF1, GTF3C3, PRKCH, VPS37C, PSMB7, SCN4B, SERINC2, ENSA, POMK, NEU4, METTL27, PDYN, HNF4A, ALOX12, TSSK1B, PAGE5, CEP290, P4HB, YIPF1, REXO2, CENPS, CAPN10, STX1B, SERPINF1, SLC13A3, NUDT21, TEPSIN, PTCD2, UNC5CL, MTX2, SOX5, GABRA3, ANKRD17, CRYZ, DTNA, EPHA7, TPD52L3, HOMER2, BABAM2, SLC6A6, AURKC, PEMT, FAS, PTK6, CSNK1A1, IER2, SLC12A6, ZMYM3, ASPHD1, OPHN1, MB, RAP1GDS1, STIP1, FKBPL, EIF3G, CARD14, PTPRO, ODF4, HIBCH, ABL2, AXL, TAGLN2, VCF1, RBIS, CREM, MESD, SRRT, URGCP, NCAM2, AMMECR1, MST1, NMI, KHK, SART3, RANGRF, EGFL7, RBX1, MAN2B1, GMEB1, FGFR2, VPS29, CEP112, LSR, BCL7B, IFRD2, PIH1D1, NASP, RNPEPL1, DAP3, ALPL, ARHGDIG, LRRC49, SEMA4G, ABRAXAS1, RALGDS, RPS27L, IFI16, FRMD8, ITGB3BP, RXRB, AP2A2, MRPL30, OSBPL3, FBXO32, BAGE3, ETV4, BRINP2, PRPF40A, MPHOSPH6, ZDHHC19, RFX3, DKK3, TSPAN3, OGN, DDX49, ZKSCAN8, ATG12, ERBB3, FBXO24, GIN1, KAT7, CCSER2, TRIM10, CALU, MPP7, PGBD4, PRRC1, STK33, EAF1, MTRF1L, RTL8C, EDEM2, MRPS34, HINT2, CXCL12, MDP1, HAUS7, APLP2, OMP, HSPBP1, CXCL11, INTS14, WAC, ARHGAP17, CST7, METTL21A, RPL14, LPAR2, PCYT1B, MAP2K4, TRIM52, VTN, ERG28, ACBD6, DDX39A, GLYCTK, SLC39A4, PIP4K2A, SLC25A16, BIRC3, RMI1, HRAS, PWWP2B, ACTG2, IL22, FAM3A, PDCD5, CAB39, RAD18, PCYOX1L, ASAP2, LIMA1, LGALS8, C5orf58, ARL3, ULBP1, FAF1, SPTB, ALG13, HINT3, XRCC4, HIP1, ATAD2, CDK1, PCDHA7, CD302, DENND6B, CPSF2, PCTP, DTWD1, IMP3, CDC16, TBX22, SCYL2, NCDN, EMC9, DENR, CTBP1, ANKS6, TCEAL3, AKR1C1, PXMP4, PEX10, CLCNKA, SRSF8, AMZ2, SAT2, SLC6A3, UBXN6, CHST4, TRIB3, VPREB1, GLO1, MGST3, LCN12, CHORDC1, BAG5, NRSN2, NQO2, GTPBP3, SLC66A1, CCDC69, LRRFIP1, PYCR1, MAPKAPK3, ANAPC4, KBTBD7, WWOX, CPA1, SPEF1, PDHA1, FBXO6, GIPC1, MED22, AQP9, DHX58, VEGFA, ACVR1C, REEP3, ETS2, RNF113B, ATIC, NXT2, IYD, TICAM2, SLC3A1, NAA20, CDC42EP4, MTCH1, CRBN, LMNA, PLSCR1, MTAP, OLFML2B, ULK4, IL23A, GSK3B, RPS6KA6, OCIAD2, GMNN, SYT6, BCL2L13, HCLS1, PRTN3, FNDC4, SLC6A15, DEXI, OPA1, PPHLN1, TMEM134, C19orf18, GFPT1, TULP3, FGF16, EXOSC5, SBSN, TMEM200A, PPID, SLX4, BORCS8, PNKP, AKAP10, GAPDH, WDR33, KCTD18, PAAF1, ODF2, CALR3, HMBOX1, CLIC2, CCNF, VPS39, MRPL16, GARIN2, FOXJ2, PEX12, PPP2R2B, VMP1, DENND1B, SNAP25, PLGRKT, APTX, SGCG, IL22RA2, ARL4C, KLF8, DCTD, FBXO38, LIN7A, ING5, BATF, IPO5, PLK1, WNK3, STK26, GABBR1, OR5F1, ELAVL3, RASL11B, ZSCAN32, GNPTG, TMEM106B, ODAM, MRNIP, CAPZA2, AKR1A1, TMEM234, FUCA1, EIF4A2, DMTN, KEL, LIMS1, MAGEA10, SCN1B, DLX1, EMCN, HLA-DRB1, DPP4, PRR30, TPSD1, WARS2, VAMP4, PIGC, MBOAT1, ABTB1, SC5D, NECTIN4, HEBP1, KCNN3, AMY1B, CDK10, PPIL1, APLF, NUAK2, NDUFS2, ABHD17A, CA9, NTS, PIK3R3, MLANA, CCNB3, CLK3, KIF12, FOXN3, ACBD7, ZBTB8A, DGKE, RPUSD2, TGOLN2, GABPB1, RMDN2, CLHC1, PKN1, ZMYM5, ARFGAP3, RNF112, TYMS, ERLIN1, SNCAIP, EMB, ACSL4, TNFAIP1, ANK1, DCAF15, ZFC3H1, GLRX2, NTRK1, EDIL3, PHKG1, PDXK, CELF2, YIPF5, CRKL, WDR3, SPATA32, PFN1, VMA22, CKS1B, NUDT1, PPA2, AGGF1, STX8, HIKESHI, SPINT2, VMA21, MORN1, RASD2, MTG1, MTURN, PGC, ATP6V1F, ICA1L, CKM, LMAN1, CPED1, HIP1R, PROSER2, UBE2D3, OR3A1, PGM1, IL20RB, TMEM80, LRRC8D, ELK1, IFT57, TTI2, RPS27A, KIF19, IL1A, STK40, FXYD1, G6PD, MRPL1, RFWD3, HSDL2, SLA2
Column: Table_1.XLSX-sTable10-Unnamed_1
Caption: 30 MS samples. The demographic features of patients and healthy individuals are summarized in **Supplementary Table 1**  Click here for additional data file

Paper: PMC8192960 (part 1 of 2)
